Gene lists read by software from the paper's tables and supplementary files (Rummagene). Names were converted to human gene symbols, whatever the organism studied; row order is not kept.

Genes (14): EFNB1, WNT5A, GDF15, WNT9A, TGFA, PTN, BMP2, FGF5, FGF20, CXCL8, PDYN, FGF8, ADM, CCL23
Column: v1.xml-Table_1-Gene_symbol

Genes (421): STPG4, ADHFE1, GAS2L3, FGF5, SFTPC, JHY, RTN4R, ATMIN, DHRS3, UBE3A, PTN, GDPD1, ZNF546, KCTD4, PLA2G6, EDNRB, COA1, NRIP1, CCDC8, CNOT9, TIMM17A, PDE3B, ZNF837, SYMPK, GDAP1, C2, TBR1, CDC14B, NHERF2, XYLT2, KIF9, ADARB1, GYPA, MAGOHB, CYP4F12, ERAP2, ROCK1, NFATC4, PRH1, PCDHB13, FGF20, KCND3, STOX2, FDXACB1, MR1, OMG, IRF1, TTC21A, EPN3, CLEC4E, BNC2, MS4A1, GP2, BSN, REEP2, PELO, MRM1, CD6, C1QTNF7, BEND7, CYP26B1, COPE, FUT7, ACP4, EFNB1, CLCN4, ITGB8, IFIT2, IL4I1, CEP104, ST14, CEACAM21, SCN7A, PHLDB2, UCP1, TRPM3, RNF152, RHEB, CNTD1, MTRFR, ATP1A2, ERI1, BPNT1, MROH2A, SHE, SNX29, CSNK1G1, MIS18BP1, LRRC14, FN1, ZFPL1, CXCL8, PCNX1, KLF6, LDLR, EVX1, KCNMA1, PDLIM4, CCDC14, CCDC71L, TRO, VWA3B, GBA3, TMBIM4, HIC1, ICA1, GIMAP4, KLF9, KRTAP3-1, PRKN, BHLHA15, FGF8, SPPL2B, PTPRF, TSSK6, PPIP5K1, PRRX2, SH3RF2, NUAK1, RARG, MT4, GADD45B, NET1, WNT5A, MBD5, GDA, PPM1E, NLRP1, CSRNP3, CACTIN, UROS, NF2, C21orf58, SPAG17, FAM149A, INVS, CD55, ENKUR, PSMG4, GPM6B, ZMAT1, RFLNB, RDH10, CTNNA1, RIN3, TLR7, KLHL29, TCAP, CEP68, LINGO2, WNT9A, NYX, ARHGEF16, PKP2, ZNF697, TMEM176B, RAB40A, APOL6, SMARCA2, MOCOS, ZNF169, ZNF883, CRYBB2, PHF8, CSN2, ZNF672, ZNF7, STRN, ITGAM, ZKSCAN7, HECTD1, NEK8, TMEM223, LRP1, HOXA3, GAL, E2F2, CTLA4, KCNK4, PCDHGA1, IRF7, ID4, PARVG, COL11A1, MOB3B, COLGALT2, CDKN2B, EEIG1, PNKD, DNAH6, VTCN1, PCDH10, TGFA, KLK3, COPB1, SPACDR, KANK1, CAMSAP3, PGGHG, PDYN, RPS6KA5, CA6, HS3ST4, TAPBPL, ERCC4, CCL23, TNK2, PSORS1C1, C11orf96, ENDOD1, GABRB1, PRKD3, PDE1A, CUL7, DAAM1, SRXN1, RNGTT, CCN1, ZNF641, DNAL1, MCF2L, MTHFR, PRKCE, FAM120A, ZFP2, PPP1R10, WIPF3, SDK2, AMIGO2, CALML3, ERBB3, DOCK9, C2CD4B, RGS11, CIMAP3, TSR1, ZNF345, SMARCA4, MAP7D3, RBL1, SPON1, MAPKAP1, DTNA, B3GNT5, ADAMTSL1, LY6H, CD101, RGCC, TSPY1, SPAG16, FANCA, CASZ1, GREM1, LGALS2, MROH7, COG5, CAMTA1, KAZN, CAVIN2, DENND3, GGT7, PKHD1L1, ST8SIA3, MAP2K5, ZNF486, ANKRD13A, DHRS12, NKX2-3, SINHCAF, SLC25A35, BMP2K, CMTM4, NTNG1, USP48, FCRLA, ACTMAP, SPTB, PRSS58, PDE4A, JARID2, EMID1, LTB4R, GPRC6A, FBXL18, TSPAN14, TFDP3, CSF1, LMNA, AQP4, ABCG1, TACSTD2, LYRM7, TXNL1, CDK14, VPS37A, SYT9, FAM227B, CCDC71, POU6F1, MYLK3, STRADA, GOLGA8N, TSNAXIP1, NCKIPSD, KIF13A, B3GNT6, SLC6A11, IRF5, CARD14, WWP2, BTBD8, SAP25, MYCL, NCK1, VAV3, ATF3, PALMD, CLUL1, SLC16A2, MNT, IGF2BP1, ALG5, CLN8, ITGA4, SLC12A9, TYMS, CNTNAP5, PELP1, RAB38, ZNF626, HIVEP1, HOXA5, UPK3A, OMD, RBM5, STARD6, NECTIN2, MAGI1, SLC8A1, GAP43, CXCL12, TBCD, TMC1, CTU2, PHYHIP, COL1A2, ZNF80, NCS1, ZNF81, SV2C, RFX4, COL14A1, HECW2, BMP2, KIF5C, STK32A, MED12L, MARK1, MUC4, LRRC18, PRRX1, GCHFR, POLR1C, PDCD1LG2, ADM, ARHGAP18, ZNF503, GABRQ, JADE1, PARVA, KLK4, SPOCK3, BPIFB4, ZNF280B, IHO1, PDE5A, TRIM66, RASEF, HOXA2, GLIS1, TMC5, AGBL4, SCML4, UBE2D4, RPS6KA6, TMEM229B, RAB3GAP2, SYT12, SLFNL1, HEY1, GIMAP1, KRTAP3-3, PARP10, SLC11A2, BAAT, TRMT10A, SLC30A10, ZNF521, ITPR1, CABLES1, ACTN2, LIME1, B4GALNT2, RBMXL2, TMEM196, GDF15, COL20A1, SLC23A3, PLAT, KCNK10, PPP1R17, RNASEL, TTLL4, RUBCNL, SUSD2, GNG8, ADAM22, SNX22, RARB, HS3ST1, KRTAP4-11
Column: 41536_2026_492_MOESM2_ESM.xlsx-Table_S2-Unnamed_1

Genes (14): RGCC, DHRS3, NRIP1, HOXA3, ARHGAP18, RARB, HOXA5, CXCL8, HIC1, CAVIN2, RDH10, NET1, KIF5C, BMP2
Column: 41536_2026_492_MOESM2_ESM.xlsx-Table_S3-Unnamed_1

Genes (13): RPL15, NAA30, LGI2, DCN, XPNPEP3, FBXO33, COL12A1, DCAF6, ADAMTSL2, AMZ1, SCGN, TSHZ2, MAP3K2
Column: 41536_2026_492_MOESM2_ESM.xlsx-Table_S4-Unnamed_1

Paper: PMC13710761
